Gene lists read by software from the paper's tables and supplementary files (Rummagene). Names were converted to human gene symbols, whatever the organism studied; row order is not kept.

Genes (5): KRT14, KRT7, KRT19, GAPDH, KRT5
Column: ahc-046-85.nxml--Target
Caption: Master Mix (Life Technologies Japan, Tokyo, Japan) and the respective primers shown in Table **2**  Primer sequences used in real time RT-PCRCK5CK6CK7CK14CK18CK19TTF-1GAPDH

Paper: PMC3661778
